Paper: PMC3454409
Source: Rummagene, which extracts columns of genes from supplementary tables. Genes are given as human symbols even where the study used another organism, and not in the table's order.

Column: pone.0040959.s003.xlsx-downregulated-ensembl_id
Caption: 20 of normalized expression value, which yielded 1126 downregulated and 572 upregulated genes, respectively (**Table S1**)  Gene expression profiling by GATA-2 knockdown in cord blood-derived CD34-positive cells. A total of 1,126 upregulated and 572 downregulated genes after GATA-2 knockdown in cord blood-derived CD34-positive cells were shown. Each value was shown as global normalization value as described in Materials and Methods.(XLSX)  Click here for additional data file
Genes (693): ARSK, IFI27L2, NECTIN4, GPR34, MOSPD1, PTPN22, HLA-DMA, VAMP3, ZNF695, UBE2B, TRA2B, RNF213, CETN2, CATSPERZ, MATK, KRTDAP, TRMO, RNF125, TMEM74B, GABBR2, ATP6V0A2, CREBRF, WDR38, GATAD1, HES7, SLC52A1, GALNT11, PYCR1, OAT, RAP1GDS1, GNAI3, NDEL1, EPN3, RPL10L, MOCS2, TNXB, KCNK6, PHLDA1, STK10, NDUFS2, JAKMIP2, KMT5B, C4orf50, GORASP2, ALDOC, SPINT1, OGDH, DMWD, TRIM38, AP2A2, TGFBR3, NLGN2, C14orf93, NEK3, NDRG2, HAUS2, COX6C, GNG2, TAX1BP1, LEO1, SELENOW, TSKU, EZH1, ISG20, ZRANB1, BRPF3, TRIM68, GNA11, STX2, DKK3, FCER1A, APCS, SMIM29, CABLES2, OSBPL8, ZBTB7A, ADGRE5, CCM2, ZNF573, CSTB, SLC39A6, SRPRA, TTC1, ASNS, PRR30, ASPM, CALCOCO2, ADCY3, SMPDL3A, CIB3, LTB4R, TUBA3C, CASP1, UGT1A6, SRSF4, BRCA1, TRIOBP, ALDH4A1, SLC11A2, ZBTB4, CAB39L, PHAX, MESD, MAP2K4, CD9, FAM168B, KDM3A, CFAP276, CALHM2, PPFIA1, EIF3G, DNTT, RNF25, RAB40AL, PGM2L1, MAD1L1, ASTE1, ZNF567, FAM178B, PLAT, CASP8, BCL3, FKBP1B, PTBP2, BTBD10, CLDN6, RNF135, S1PR4, OGFRL1, PLK3, CDK2, CTSL, CA8, CEP68, WDR70, BLZF1, BBX, IRF7, CPXM1, ZNF714, SSPN, SEPHS2, FARSB, GLG1, NDUFC1, CBFB, ACOX1, MCM9, FTHL17, DDX24, HYAL2, INPP4B, CD200R1L, ITGAL, MAP2K2, MZT1, CCDC174, AMH, BLTP2, GCSAML, OR6C2, HSPA6, RHAG, MBTD1, LYPLA1, MPST, FUBP1, ACBD5, SPECC1, HDAC5, MGST3, VWA5B1, CAT, ZFP36L1, SPSB2, RAB3GAP2, CCDC82, ANXA2, KTN1, LRRC57, PUM3, CAMK1D, TAPBPL, PRR14L, TCAP, RUNX3, FOXN3, RUNX1, SNCA, LIME1, NIPAL3, C6orf132, SERINC1, RELB, KLHL2, HMOX1, GMEB1, ZNF180, TESMIN, MLYCD, CYLD, HEG1, ZSWIM9, RCBTB2, NHSL3, TPST1, KRCC1, KIAA0319L, ZNF551, DISP3, TGFBR2, DR1, TEDC2, CELSR2, ABL1, HOXB2, KCNH6, KCNH1, PADI1, OGG1, EPS8L2, ENPP3, TWSG1, CNPY4, HPGD, GTF2B, AKAP13, ZNF671, LAT, ID2, CCM2L, GOLIM4, UTP3, KIFC3, SYTL3, ANXA6, EYS, HPGDS, TNFRSF25, SRD5A3, ARHGAP33, OXNAD1, MAPK1, TAF8, TP53BP2, FOXS1, TMF1, ALB, PLEC, TESK1, PTTG1, PRNP, TUBB2A, S100A13, PARP12, MRFAP1L1, ABCC4, PIK3CG, RICTOR, ADD2, NOL3, CEP19, MGAT1, OCIAD2, NTAN1, GOLGA6L2, IMPDH1, CDK5, CCR2, CYP1B1, OR1J1, ACVR1B, MGME1, POM121L12, PLXNA1, HDC, OTULINL, STAT3, RAB8B, TIPE2, HIF1A, TUBA1A, SMPD1, HSPB1, TXNL1, TRMT61A, ETV4, MINPP1, USB1, SAMD14, PKHD1, ABTB1, NQO1, SLC45A1, DLST, FBXO3, SANBR, HSPH1, TPSB2, OCEL1, CHP1, NDUFC2, MAST1, MAP4, A4GNT, TNFRSF18, LY96, ZNF496, HLA-E, MLLT10, RPS19BP1, DDI2, LYG1, IDI2, FXR1, VWA5A, BCL2L12, LCE1D, MAS1L, RANBP6, CASP7, MYOM3, CD44, TOR4A, MAFG, ZNF92, BHLHE40, YWHAG, TAOK3, HAGH, KIT, TTC28, STK17B, CCDC40, CYSTM1, CFHR4, PRSS27, SKAP1, COPG1, RASA2, GHRHR, SIGIRR, TMEM106C, CLEC4D, MPL, COASY, IQGAP2, GGPS1, PRKD2, FCHSD1, ESX1, RFC1, SPP1, SPSB3, MARF1, NDC80, ZNF654, TPM4, AMN, ZMYM2, SHROOM1, ASMTL, RCBTB1, NLK, IL33R, PMAIP1, PRSS3, RPH3AL, TIPE1, NDUFS1, EXD2, DCAF6, ALPI, VPS37A, RXRA, CD200R1, LGALS1, MKRN2, KLHL9, NRL, NIPBL, SLAMF1, GFPT2, OR10H4, KCTD5, CASP9, ONECUT1, TXNRD1, ZFX, LMNA, TMEM127, UBXN6, TBL1X, SPART, LRCH1, SP4, CORO1B, HLTF, COX5B, SUPT5H, SERPINE2, PDZD4, KRTAP9-3, PDE4B, ROCK1, FILIP1L, SRP9, LPAR5, PRKX, MRPL14, CAPN2, DDX6, RDH13, CENPA, TMEM169, DOLPP1, MYH10, FRMD1, NAMPT, STAU1, CNR2, PROP1, PTPRC, PPM1M, C1QB, RSF1, H1-8, GPR158, EMILIN2, SIRT3, TBCK, CSTA, PNLDC1, NEU2, PRRG4, MXRA7, GFI1B, QPCTL, ZC3H11B, PDE6B, EIF2A, TNFRSF4, PPP6R2, SMARCAL1, EIF3H, SLIT3, PGLYRP2, RBM48, PSMC6, UBAC1, COPE, L3MBTL3, ZNF138, TRIM64C, GLT1D1, IL7, EXD3, BRF2, CD79B, CD69, GABRG1, YPEL5, PPM1K, IRAK1BP1, CDKN2C, MRPL49, ABRAXAS2, FCGR2B, NIPA2, TET2, IVL, CMTM3, NEURL1, KCNE3, PRPF8, RAP1A, NUP43, ZNF197, BMP2K, FERMT3, SMC4, PPIF, SCTR, IFI16, NLRP8, PPP3R1, JOSD2, PRTN3, LYPD2, ALAS1, ATP2B2, IL17RB, SUGP2, TGFBR1, TMEM44, HOXB5, KLHL24, BLVRB, PDK3, ALOX5AP, GM2A, ACADM, EEIG1, MBP, C1QL2, IER3, PAQR4, CMKLR2, STX10, USP53, SGPP1, PRELID2, OPTN, KCNIP3, PLA2G2E, ATL1, ANKRD17, MTURN, RAB15, SNIP1, SFXN1, UBALD2, EP300, CCDC88A, SF3B1, ATP6V0C, ZCCHC10, ZNF106, TMBIM1, OSTF1, TRPM7, GIGYF2, RRAGD, OR2F1, PYY, ECHS1, PHYHD1, SELL, TM6SF2, HNRNPUL1, PBX3, U2AF2, ADARB2, FADS1, UBE2I, OSBPL11, CSTF3, RHD, MEF2D, CSNK1G1, HOXB4, JUP, LRRCC1, ZNF726, ESRRA, ENG, SPHK1, PCM1, CFLAR, GPAT3, GRB10, STAT4, DPY30, TRPM5, PLGRKT, NPC1, G6PD, PNMT, DNAJC11, GRAP, GET3, ISCA2, PEPD, ANTXR2, CCNT2, AHNAK, LGALS8, CELF2, MDK, PRLHR, ACADVL, CPEB3, FOXO3, SLF1, ACOT4, KRTAP4-4, WNT6, S100A6, ARL4C, SMIM10L2B, TCHH, HLA-DRB1, ZSCAN32, ST6GAL1, CPNE6, ITM2B, FTH1, GLUL, TCN1, ZSWIM8, NELFA, CTRB1, CD300A, TNC, CD28, TPSG1, DPH6, CATSPER1, DTX3L, ITGAM, AIFM3, CPA3, BET1, PXMP4, TRIP6, FAM131A, FGF23, BTRC, PPOX, ALPG, BLVRA, SLC4A1AP, SPATA13, CAVIN1, TSPAN13, GCLM, ATF1, ILK, SH3TC1, CAST, TRIM59, LRRC58, KRAS, CSRNP3, GTPBP1, VCX2, SUMO4, BIN3, BRAP, WHR1, ZBTB12, TMOD1, ZNF790, MGAT4B, BTBD7, ACTN4, ZNF576, UBE2C, AXIN1, GRAP2, NXPE3, CTSK, MACO1, ZNF800, PKN1, DNAJB14, PDPK1, MRE11, CHDH, BCLAF3, ITSN2, EAPP, EPHB6, ALAD, HK3, ETS2, TMPRSS4, BCAR1, BCAR3, COX15, PTGDR2, IGFALS, KATNAL1, HSPA1B, SERINC4, RBM3, NUDCD3, OR2AT4, RASA1, NCR3, PIK3R1, CEP63, CLIP1, BDH2, NOTCH4, SAMTOR, PRX, TREX1, CCDC69, KIF15, GNG11, CBY2, PPIG

Column: pone.0040959.s003.xlsx-downregulated-symbol
Genes (917): SLC52A1, GPR27, ZNF567, MINPP1, FCGR2B, LY96, CNPY4, ZC3H11B, PIGG, FERMT3, C14orf93, TAOK3, CEP19, NHSL3, COA5, RNASET2, RUNX2, EFR3A, MPST, TOR4A, ATL1, LGALS3, IGFALS, PIK3R1, CTSK, RFC1, MKI67, TPST1, UBXN7, OSBPL11, ZNF138, RBM48, IRF7, HAUS2, BLTP2, CCL19, MAS1L, NDUFC2, H2BC14, PLXNA1, CALHM2, PRSS2, DTX3L, ANKRD11, ACTN4, AFDN, TNS3, DLST, ILK, UAP1L1, NOTCH4, C6orf132, CENPA, RNF125, A4GNT, MRPL14, INPP4B, ALDH4A1, C1orf35, UBAC1, DR1, FAM168B, GNAI3, NFE2L2, TCN1, SERINC4, CASP2, LCE1D, HAGH, KCTD5, CENPW, ITSN2, NDUFA12, MAP2K4, PDE6G, ZNF197, LTB4R, BDH2, STK10, MBP, ZBTB4, ITGB7, KCNIP3, TMOD1, POLR2B, PGM2L1, FLNB, CASP3, CD28, MYH10, OR10H4, U2AF2, NLGN2, S1PR1, TNFRSF25, NPLOC4, RNPC3, ALDH3B1, TRMT61A, MOSPD1, EPHA7, PYY, HDIP1, PUM3, DNAJC11, FBXO21, CAT, CA8, PPM1K, NDRG2, KRAS, CASP8, RHAG, RCBTB1, GDPD5, GOLIM4, CDK8, ALOX5, PEPD, BRCA1, ALB, TRIOBP, BBX, ETV4, RHOF, WDR70, ZNF671, CD69, TRPM7, SIGIRR, CPNE6, MDK, CRIP1, TXN, PSORS1C2, ADCY3, PIGQ, RDH13, BCL3, SHROOM1, BSCL2, SELENOW, PDZD4, PRELID2, KLHL24, G6PD, DLG1, AK1, KRIT1, STAU1, ABCG8, TRIM59, TOLLIP, KIT, ARSK, PHLDA1, EIF2A, CYSTM1, PRKD2, HLTF, RNF213, TLN1, COPE, SSPN, IQGAP2, TRA2B, PPFIA1, MAP2K2, ZRANB1, PTGDR2, LEO1, COX6C, GET3, IRAK1BP1, CYB5D2, RAB15, ZNF695, TMPRSS4, PLAT, RAB3GAP2, CDKN3, ACADVL, IFFO2, DMWD, GTPBP1, CRYZ, GCSAML, PMAIP1, ZDHHC19, PLGRKT, HSPA1B, KATNAL1, ABRAXAS2, CCDC88A, PGLYRP2, CTNNA1, ARHGAP27, UBE2I, PYCR1, S1PR4, TP53I13, HMGN1, PBX3, ALAD, GNG11, FTHL17, LRRC57, NLRP8, MRPL20, SLC35D2, WDR38, PADI1, ZNF496, BLZF1, SYNJ2, FOXN3, SRSF5, KIFC3, TMEM154, TMEM106C, RELB, NDEL1, TXNRD1, ZNF117, DEF6, HEG1, CELF2, GPX6, HSPH1, TRMO, UBL3, ZNF576, FNBP1L, KLHL9, DUSP15, ID2, MRE11, EMILIN2, GLUL, SGPP1, UFSP1, DDX6, SMPD1, USP53, CCM2L, SUMO4, CAMK1D, HSPB1, ZNF180, TAPBPL, ZNF800, HNRNPUL1, PTPN22, PPFIBP1, BTK, MAD1L1, VAMP3, UBR1, PCGF3, NEU2, TNXB, MESD, SNX24, KTN1, CCNT2, RHD, TET2, ITGAL, CREB3L2, JAKMIP2, BHLHE40, PHYHD1, TOPORS, SLC11A2, IRF9, SHOC2, PPIG, TMBIM1, GARIN5B, SERP2, ALAS1, KLHL2, PGA3, EYS, CBY2, OAT, ARHGAP33, ACVR1B, CIB3, CMKLR2, CASP7, CSTA, SRP9, BET1, TTC1, ASPM, TWSG1, CAST, MAFG, SMC5, EPHB6, OPTN, NRGN, NDUFB2, CFLAR, REX1BD, TMEM44, TTLL7, CCDC82, KIAA0319L, MTURN, SF3B1, LGALS1, DOLPP1, LRIF1, SMC4, IFNA14, ALPG, SRSF4, ZCCHC10, DNTT, STX2, RASA1, PRR30, ISCA2, GLG1, NME9, CD44, ANXA2, NIPA2, ZBTB7A, PRX, PDK3, CLDN6, PNLDC1, MATK, FAM131A, CYLD, MBTD1, PRTN3, GSTT1, GFPT2, S100A6, DCAF6, OR6C2, GNA12, EIF3G, IRF3, MEF2D, GDI2, HLA-DMA, OR2F1, IVL, RAB8B, ETS2, CSRNP3, BMP2K, VPS37A, ETS1, KIF15, SPINT1, TGFBR1, ZFP36L1, NAMPT, GPR34, ZMYM2, CCDC40, CABLES2, PPIF, F2RL3, GHRHR, FOXO3, QPCTL, ABCC4, IMPDH1, CELSR2, EXD2, ARL4C, TIPE1, DIAPH1, LYPLA1, GNB1, HOXB2, ATP2B2, CYP1B1, MDGA1, KRCC1, EP300, NQO1, TMEM127, ADARB2, CD300A, STK32C, PRNP, MGME1, ZNF790, MKRN2, TTC28, ESX1, NIPBL, ACO2, PDE4B, SLC45A1, RHEX, CTBS, TIPE2, TUBA3C, FABP5, HYAL2, ENPP3, MAP4, UGT1A8, CDCA2, CNR2, MZT1, PRSS3, SLX4IP, ACOT4, GCLM, PKHD1, OGFRL1, HIF1A, CEP68, TRIB2, KRTDAP, RAB37, TIMP1, OR1J1, MTRR, OR13A1, CTRB1, CTNNBL1, MGAT4B, ZNF106, STAT3, CCSER2, CATSPER1, PSMB9, MAP1LC3B2, GALNT11, RNF135, EFNA4, ARRB1, STAT4, IDI2, F2R, ZFX, IFI27L2, FTH1, FAM178B, NEURL1, JRKL, UBE2B, AMN, VWA5B1, LRRCC1, TECPR2, DTNBP1, CCNB1, NDUFS1, ASMTL, DNAAF10, ANXA6, EPN3, TMF1, SFXN1, HSPA1A, SANBR, GGT7, MACO1, ALDOC, NUP43, ZNF578, SPP1, MAST1, TRAF2, ATP6V0A2, PLA2G2E, MRPL49, TAF8, ABL1, TNC, LIME1, TUSC2, GIGYF2, RAB34, PGAP3, FARSB, KRT81, DNAJB14, SLC4A1AP, JUP, KMT5B, C1QL2, FCER1A, TNFRSF18, ITGA2B, TREX1, L1CAM, SYTL3, ALCAM, OCEL1, FXR1, ESRRA, CPEB3, SAMTOR, ZNF92, GATAD1, NRL, OTULINL, CARD16, ITGAM, TAX1BP1, NPC1, MLLT10, TFAM, TRIM68, SOS2, CASP9, PRSS27, RPL10L, VCX2, AIFM3, HP1BP3, IL7, TLE2, KRTAP4-4, MCM9, SLAMF1, EAPP, IL17RB, NME4, OCIAD2, ECHDC2, NDUFS2, LIF, RASGRP3, GM2A, CCDC69, ZSWIM9, NFATC3, GRAP2, IFI16, RNF130, ATP6V0C, FRMD1, PAQR4, LYG1, KRTAP12-3, CSTF3, ZNF669, PPP6R2, ANKLE2, TCHH, RECQL, AKR1B1, PROP1, HDAC5, CASP1, OSBPL8, UBALD2, CETN2, PTPRC, CENPF, GNA11, OXNAD1, EZH1, PDE6B, SNCA, NELFA, CEP63, CAPN2, EPS8L2, ALPI, HOXB5, VPS13B, CDKN2C, AMH, NEK3, COPG1, TESMIN, CD200R1L, IL33R, NBEAL1, PDLIM5, CLIP1, FRMD8, TGFBR2, SAMD14, ADD2, ETV5, OSTF1, MANSC1, L3MBTL3, EIF3H, CREBRF, SLIT3, NRIP3, CD9, COQ10B, NCR3, KDM1A, CSTB, BLVRA, MARF1, DKK3, NTAN1, BCAR1, NTRK1, CTCFL, MGAT1, ABCB7, SMARCAL1, FCHSD1, BTBD7, NIPAL3, HSPA6, TMEM169, SIRT3, HMOX1, ZNF551, RTF1, BTRC, ZFY, CDK5, NOL3, ASTE1, ANTXR2, TUBB2A, AKAP13, BCL2L12, H3C8, UBA7, SPSB3, ABTB1, GGPS1, ACBD5, PRPF8, EIPR1, ISG20, ZNF714, ACADM, SPART, SNIP1, MLYCD, BNIP2, EEIG1, RPP40, TUBA1A, HOXB4, ZSCAN32, MBD1, BRF2, SRD5A3, COASY, TRPM5, LMNA, PPM1M, NDUFC1, LPAR5, FLOT2, PLEC, PLK3, EIF1, CCM2, TNFRSF12A, PRLHR, GPR158, LMNB1, STK17B, APOBEC3G, HK3, ALOX5AP, OR2AT4, KCNE3, APCS, TM6SF2, OR2T35, CRNKL1, CNN3, TCAP, MRFAP1L1, PPOX, NECTIN4, TPSG1, UTP3, TCEAL4, CAB39L, RBM3, ITGAE, PLRG1, AXIN1, GRAP, PARP12, CBFB, KRTAP9-3, PSMC6, SLC25A16, CTPS1, ACOX1, COX5B, NDC80, SPECC1, PTBP2, RUNX3, SCTR, TPM4, GLT1D1, SPSB2, RANBP6, STXBP2, YPEL5, SH3TC1, RSF1, DDI2, SERPINE2, LRRC58, TRIP6, CDK2, TSPAN13, SRPRA, GMEB1, TNFSF14, PEDS1-UBE2V1, H2BC9, MGST3, MAPK1, ZNF654, LGALS8, TMEM74B, TP53BP2, STX10, GRB10, RCBTB2, LRCH1, QNG1, AP2A2, SERINC1, BIN3, VWA5A, ZNF573, KDM3A, MOCS2, RAB40AL, NRM, HDC, DPY30, GSK3A, CTSL, CD200R1, DPH6, NAPRT, CHDH, LBH, ZBTB12, ONECUT1, SPATA13, MXRA7, PTPRN2, CORO1B, CCL2, ANKRD17, ATF1, CFAP276, CGAS, MYOM3, TRIM11, ZNF200, TRIM38, RRAGD, CSNK1G1, TNFRSF4, NUDCD3, SUPT5H, STX4, IQSEC3, HLA-E, CDK4, BLVRB, CD79B, PRR14L, BCAR3, MARCO, STX16, TESK1, BRPF3, KCNH2, H4C7, ZNF709, MPL, MAN1B1, PTTG1, YWHAG, CASP4, CALCOCO2, TMEM18, NXPE3, RAP1A, PXMP4, USB1, SUGP2, GTF2B, BCLAF3, RPH3AL, CPXM1, CCDC174, PTGR1, TSKU, ZSWIM8, UBXN6, DISP3, PIK3CG, RAP2A, CHEK2, RXRA, CFHR4, PNMT, ITM2B, ZBTB22, COX15, INHBC, TBL1X, GNG2, UBE2C, EXOSC6, SPHK1, FGF23, ZNF227, PHAX, RPS19BP1, GNAI2, PKN1, SLF1, DDX24, ECHS1, GORASP2, FOXS1, DESI2, UTY, FILIP1L, TGFBR3, UQCC3, BRAP, ARFGAP3, CLEC4D, PCM1, FKBP1B, HES7, PRRG4, C1QB, SEPHS2, SP4, HLA-DRB1, KCNK6, RAP1GDS1, ZNF394, H1-8, CHD4, CDKN1B, IER3, PDPK1, STX3, FADS1, KCNH6, NDUFA13, NLK, RUNX1, ROCK1, CENPE, KRT86, FUBP1, WWP1, KCNH1, HPGD, AHNAK, GABRG1, SLC22A23, DTYMK, SLC20A1, CAVIN1, GFI1B, RASA2, TEDC2, PROS1, GDAP2, ETV7, ST6GAL1, NRG4, SELL, CATSPERZ, SMIM29, ASNS, FBXO3, S100A13, CPA3, PRAMEF5, CNP, SLC39A6, MS4A2, PRKX, JOSD2, ENG, RNF25, OGG1, LAT, SMPDL3A, TXNL1, BTBD10, OGDH, LYPD2, WNT6, GABBR2, ASL, WHR1, CMTM3, TIMP3, SKAP1

Column: pone.0040959.s003.xlsx-upregulated-ensembl_id
Genes (405): GINS2, RDH10, FASN, CPVL, ATG16L2, PHKB, DHX16, AOAH, SUMO1, CEBPD, RBBP4, MED21, RRP9, AHI1, HBE1, COPS7A, HSD17B14, NDRG1, MS4A6A, PRMT1, CEBPZ, MYDGF, PREB, POLR2K, JDP2, TGDS, ST13, CLPP, MRPL37, TENT5A, GPHN, CEPT1, USP30, ATP2C1, ACSM3, PKM, DCXR, AEBP1, DHX37, ACOT8, GPT2, NETO2, NEIL3, KIAA0930, ECE2, MPI, TMEM70, TMEM50B, ARHGAP10, AMPD3, TAF1A, PXK, TRAM1, CLEC12A, SDR39U1, DERL3, RNASE6, CST7, ATOX1, STK25, PSMD14, MAEA, SMG8, EIF3J, NUDCD1, NOP9, RNASE3, SPIN4, DGKZ, NMD3, TMEM107, TGIF2, PLAU, PYGL, GYPE, JMJD8, HDHD2, FBP1, TIMM10, SLC25A19, TMEM168, COL8A2, TRAP1, PPID, FPR2, TFB2M, TDP1, ZBTB18, P2RY2, MOGS, RNF24, PDHB, TRIM28, UBL7, KLHL42, GRK2, TMED3, ANAPC16, SPIDR, THEMIS2, P4HA1, WDR89, DDX39A, MRPS10, UBE2J1, HMGA1, SDHC, CD38, H2AZ2, AIF1, AGPS, PIK3CB, SRM, CDC7, FAS, GSDMB, NEU4, LGALS12, WT1, ASF1B, STIP1, ELP1, PNPO, PRCP, ASNSD1, MPC1, MPHOSPH9, RPL26L1, CTSC, FAM111A, GPX3, YEATS4, PTX3, PDIA4, SELENOI, FUBP3, HEXB, PAN2, TASOR2, NOLC1, NDUFV3, PTGES3, MIS18BP1, COX18, FASTKD2, CEBPE, CEP57, ABCB10, SPNS3, UNG, MTO1, CD33, NAT9, BPI, MECR, ANXA3, PPBP, CD1C, NOP10, ZZZ3, STK3, AUP1, MAZ, ADGRG3, ERCC5, NCOA5, VCL, UCHL3, DDX21, PNKD, ALG2, S100A8, TREM1, SORD, MRPL19, EEF1E1, SRPRB, SARS2, SYNGR1, TMEM167A, URB2, WDR12, SLC22A16, CXXC1, AURKB, SLC31A2, PSTPIP2, NME1-NME2, WASL, BYSL, YARS1, SLC48A1, VARS1, SLC25A10, GLRX5, LYAR, MT1G, TRPC6, EBP, SF3B3, AMDHD1, RUVBL1, FUCA2, MICOS10, NDUFS6, COX14, SMPDL3B, MRPL4, VAMP8, PANK1, LYZ, LST1, PPAT, DDX59, SIGLEC10, TM9SF3, ALX3, RECQL4, CMTM7, FANCB, TCERG1, YTHDC2, ELAVL1, ARPC5, NAPA, PUS7L, NOMO1, GCSH, UCK2, RAB33B, CYBB, ENTPD7, SNRPF, TYROBP, INTS11, SYVN1, POC1A, EXO1, CHPT1, CDK4, SPARC, MRPS25, FKBP1A, ZNF473, SPOUT1, ALDH18A1, SNRPD3, EBAG9, DOP1B, CHCHD7, DHCR24, GFOD1, HGF, DUSP3, LDHC, MFSD1, GOLM1, LRPAP1, ATPAF1, ACYP1, ZC3H4, JTB, SIGMAR1, KAT2A, MPHOSPH10, PSME3, ARMC1, AHCY, ITM2A, DNAJB9, BIRC2, TMEM38B, RAB20, SKIC8, VNN2, EIF3I, PRG3, PDIA6, CHSY1, AK2, TOMM22, SIPA1L1, CALR, SLC29A1, PLOD3, GFI1, TPI1, UBA5, ADCY2, INTS15, CPD, RBL2, PF4, GATD3, ROGDI, UBE2D1, RSL1D1, ENO3, TIGD4, DENR, SEC62, CSPP1, LTBP1, SPACA6, GPR85, CDKAL1, GOLPH3, RNASE2, RPS13, ZCCHC17, CNPY3, S100A9, GEMIN5, PLPP1, UAP1, VTI1B, POLD2, CERCAM, SRP68, VAV3, MYOM2, TRABD, LEMD3, STAR, TSR3, PRSS21, XBP1, FKBP2, MRPS35, MBIP, TNFRSF1A, NUDT6, DNAJB11, KDELR3, PEMT, ORAI2, CUTA, SAT2, ALCAM, IFI30, PPIB, DPAGT1, GOLGA5, ITGA4, MAK16, TTC32, TMED9, G6PC3, EPX, MVK, CTSA, FFAR3, ZWINT, EXD2, BCL2A1, ADAMTSL4, MRPS18C, HYAL3, MIB1, HBEGF, RRP15, DCAF8, HYOU1, TMEM214, BTBD3, HSF2, COA1, CRB3, BEX1, AASDH, TIMM44, CHRNA6, ZDHHC24, SDF2L1, GALNT7, RPN2, ALG8, TMEM123, TYMS, AQP3, HSPA4L, SPOCK1, VRK1, MTPN, TMEM39A, IGF1R, HECW1, CLN6, MMP24, YIF1B, NDUFAF3, SPCS1, NAGLU, FNDC3A, S100P, KLHDC8B, HES6, FKBP7, NUP210, ATAD1, RAB5IF, IL21, NSUN5, TCP1, PHLDA3

Column: pone.0040959.s003.xlsx-upregulated-symbol
Genes (532): ARHGAP10, XBP1, SFT2D2, THEMIS2, TFB2M, FKBP2, CTSC, ASNSD1, TGIF2, ANAPC16, ADGRG3, SUMO1, PLOD3, TMED7, PIK3CB, MAEA, FCSK, FUCA2, CHPF, TIMM44, VMA21, ZBTB18, PPID, MRPS25, RBL2, STAR, CUTA, GRK2, PDXDC1, MS4A6A, RCL1, FUBP3, HMGA1, TMEM167A, ADAM15, LAS1L, S100B, NUDT18, ARMCX6, TIGD4, TMED3, TSR3, DNAJB11, NMD3, GOLM1, MRPL37, TIMM10, RPN2, SERPINB10, NDUFA11, PXK, SARS2, TMEM267, KPNA6, DHODH, MYC, ERCC5, PSTPIP2, TOMM5, PYGL, BCL2A1, DHX37, TRPC6, ACOT8, CERCAM, DPAGT1, NOP9, COPS7A, FFAR3, RBM8A, TMEM176A, SLC25A14, EXOC6, GUCD1, P4HA1, HDHD2, SIGLEC10, TRAIP, TOMM22, SLC39A9, MTO1, ATL2, NDUFS6, MRPL19, VRK1, RNASE2, TDP1, UBE2D1, STIP1, ECE2, SLC48A1, MFSD1, NOMO1, MIPEP, UBA5, TENT5A, NAGLU, PSMD14, C4orf46, FKBP7, RAB33B, EPX, INO80C, FUZ, TTC32, FAS, TMEM50B, MECR, GAPDH, MPHOSPH9, SIPA1L1, POLD2, SF3B3, CEPT1, HBEGF, SORD, H2AZ2, MOGS, UBE2J1, SELENON, GSDMB, SRM, FKBP4, PLAA, ANTKMT, NAPA, EIF3J, MBIP, ALX3, TRIM14, INTS10, VTI1B, GPHN, ELAVL1, PDIA6, MRPS35, EBF3, TM9SF3, DCAF8, SIGLEC5, DNAJB9, CIAO2A, KLHDC8B, CHPT1, SLC22A16, MTPN, CLN6, GFOD1, TMED9, INTS11, ATAD1, CLEC12B, CRB3, HBE1, TMEM39A, KAT2A, ADCY2, URB2, CANX, MIF, AGAP3, EBAG9, IGLL1, HEXB, ACYP1, GPX3, SPCS1, NME1-NME2, LITAF, NETO2, FBP1, COL8A2, RIBC1, FAM111A, MAPDA, ERP29, WDR89, AIG1, HES6, USP30, CD302, DDX21, YTHDC2, AHCY, KIAA0930, AK2, PLD3, SH3GLB2, HP, IGF1R, TNFAIP6, TMEM97, COA1, MPC1, CNPY2, CEP57, CST7, MYOM2, HNRNPDL, CCDC86, DOP1B, PPIB, AMPD3, RRP9, NEIL3, SLC25A12, HSPA4L, EBP, BTBD3, RSL1D1, TMEM38B, NEU4, GOLGA5, TRIM28, ITGA4, SNRNP40, LYZ, UCK2, ZWINT, MRPS10, ATOX1, S100P, ZNF473, PF4, NUDT6, PRMT1, CITED2, TRABD, ATG7, SCARB1, LRPAP1, SPIDR, FASN, NCOA5, EEF1E1, RAB20, GUSB, SNRPF, NUDCD1, SLC30A5, KLHL42, AASDH, ABCB10, VARS1, YARS1, SLC25A19, CDC7, TPI1, RRP15, TRMU, ASF1B, TLE1, YEATS4, VAMP8, VCL, VAV3, DGKZ, PDIA4, CEBPZ, RNASE6, MAK16, GFI1, ATP2C2, MRPL4, ORAI2, MT1G, SDHC, IL21, DPCD, CALR, KYAT1, SLC19A2, PRG3, DHX16, WASL, IFI30, ATG16L2, RCC2, SLC25A15, AMDHD1, AQP3, AOAH, ABITRAM, MRPS18C, HECW1, CSPP1, SIGMAR1, CEBPE, CAPZB, BOP1, PARP1, SEC62, ZDHHC24, PLPP1, BIRC2, TMEM214, FEM1A, SYVN1, SPOUT1, S100A9, DDX39A, LYAR, SAT2, SNRPD3, TMEM176B, CD1C, AEBP1, CHSY1, BST1, POC1A, SLC25A10, MICOS10, GPT2, RMND5B, RAMAC, ZCCHC17, MVK, PPCS, ZZZ3, NDRG1, TRAM1, CEBPD, NDUFV3, BPI, KDELR3, PDIA5, FPR2, RUVBL1, RPL13, S100A8, BYSL, MGAT2, ITM2A, PTX3, PTP4A1, WT1, CD33, ATP2C1, SFXN4, CDKAL1, RNF24, DHCR24, ZRSR2, RPL26L1, CNPY3, SLC29A1, AHI1, SLC35F2, BEX1, FAM174C, ADAMTSL4, ATP6AP1, RPL10, CYBB, PXDN, RAB5IF, VNN2, PEX16, NAT9, FASTKD2, P2RY2, WDR12, CCDC167, TYMS, CD68, CHCHD7, ELP1, TYROBP, SPNS3, SKIC8, AIF1, LTBP1, PNPO, TCERG1, ANKRD27, EMC1, SRP68, PANK1, PAN2, HGF, NDUFAF3, AUP1, TOMM34, EIF3I, ATPAF1, MYDGF, MMP24, CHRNA6, PHGDH, NSUN5, INTS15, ALDH18A1, ST13, TAF1A, GMPPB, RECQL4, EXO1, TMEM168, GOLPH3, GEMIN5, GCSH, UCHL3, DUSP3, PSME3, ALG8, ACSM3, PUS7L, CPD, CMTM7, CTNNAL1, FANCB, GCA, SMPDL3B, PKM, TMEM107, FKBP1A, SYNGR1, PPAT, MED21, ENO3, NUP210, RNASE3, CXXC1, LGALS12, PREPL, ANXA3, TMEM70, FNDC3A, NCF2, SPARC, CPVL, AURKB, STK25, PRSS21, CCL3, UNG, HYAL3, GGCT, OR2I1, TNFRSF1A, SLC31A2, GATD3, SEC22B, NOP10, TMEM123, CTSA, SEMA4A, DDX59, GALNT7, TNFRSF14, GLRX5, JDP2, SPOCK1, NCSTN, TGDS, PPBP, DCXR, UBL7, MPI, ARMC1, ALCAM, TMEM216, PHKB, RBBP4, VDAC2, GPR85, STK3, YIF1B, PEMT, HSD17B14, PREB, RDH10, AGPS, PTGES3, SRPRB, LST1, HYOU1, PPIF, TRAP1, ALDH16A1, NOLC1, SPIN4, LDHC, PLAU, MRPL2, SMG8, JMJD8, PDHB, SDF2L1, JPH1, TCP1, COX14, ZC3H4, MIB1, JTB, ALG2, COX18, EDEM2, MIS18BP1, GINS2, HSF2, DERL3, CLPP, ROGDI, POLR2K, LEMD3, THUMPD3, RPS13, ENTPD7, TASOR2, CD38, TREM1, PHLDA3, UAP1, EXD2, NPAS1, G6PC3, SRSF10, PNKD, MAZ, DEGS1, POLE4, CDK4, PRKDC, CHST13, ANKLE1, MPHOSPH10, RFWD3, DENR, ARPC5, PRCP, SDR39U1
